Paper: PMC10582486
Source: Rummagene, which extracts columns of genes from supplementary tables. Genes are given as human symbols even where the study used another organism, and not in the table's order.

Column: mmc2.xlsx-A375_ENCOR_BINI-gene_symbol
Caption: resistance to BRAFi in cutaneous melanoma.43,44,45 A complete list of candidates is provided in **Table S1**  Supplementary Table 1. Sleeping Beauty genetic screen candidates, related to Figure 1.The # of hits denotes total number of insertion sites detected across all samples, and the total number of samples denotes the number samples that the insertions were distributed across. Each tab corresponds to the drug and cell line used to perform a screen
Genes (12): MCF2 VAV1 NEDD4L RAF1 BRAF MCF2L GAPVD1 LPAR1 VAV2 KRAS NOS1AP ZNRF2

Column: mmc2.xlsx-UACC257_ENCOR_BINI-gene_symbol
Genes (14): NBPF20 USP35 RAF1 ABCB1 WHR1 BRAF PDGFRB ABCG2 SPRY3 LOC101929627 DYNC2I1 HGF MRGPRD CSF1R

Column: mmc2.xlsx-UACC62_ENCOR_BINI-gene_symbol
Genes (8): MROH9 SACK1B BRAF CEP112 SEMA3C ARHGAP17 ABCB1 POMT2

Column: mmc2.xlsx-A375_LY3009120-gene_symbol
Genes (20): LPAR1 HNF4G BRAF VAV1 VAV2 F7 MAP3K3 TIMP1 C8orf44-SGK3 POU2F1 ESRRG MCF2L SOX5 CDH22 ZFHX3 DHX40 MCF2 ARAF NEDD4L GLIS3
